Paper: PMC12845298
Gene lists read by software from the paper's tables and supplementary files (Rummagene). Names were converted to human gene symbols, whatever the organism studied; row order is not kept.

Column: nutrients-18-00208.nxml-Table_1-Genes
Genes (7): ALDH4A1, ARG2, CCR1, IL10, IL6, MT-CO2, NOS2
